Paper: PMC12102113
Source: Rummagene, which extracts columns of genes from supplementary tables. Genes are given as human symbols even where the study used another organism, and not in the table's order.

Column: 10456_2025_9982_MOESM1_ESM.pdf-1-Gene
Genes (7): BAX CCNA2 CCNB2 E2F2 PROCR RPL30 TP53
